Paper: PMC10828091
Gene lists read by software from the paper's tables and supplementary files (Rummagene). Names were converted to human gene symbols, whatever the organism studied; row order is not kept.

Column: main.nxml-Table_1-Gene
Genes (15): IFNA2 IL6 HPRT1 TBX21 TNF IL17F IL1B IL17A IL10 IL22 FOXP3 IFNG RORC TGFB1 IFNB1
